Paper: PMC8685427 (part 2 of 3)
Source: Rummagene, which extracts columns of genes from supplementary tables. Genes are given as human symbols even where the study used another organism, and not in the table's order.

Column: DataSheet9.XLSX-DEGs-gene_name
Caption: Click here for additional data file
Genes (2008): LRR1, FBL, ALCAM, CSE1L, GTSE1, PRAG1, DIPK2A, SLC16A12, LPL, MIF, NUDT14, ACOX2, COL6A5, P4HA3, TIMP2, AGMO, SNAI1, MASTL, SLC4A3, NSD2, COX7A1, AMDHD2, KNTC1, PLIN3, CYP2B6, PKDCC, GATA6, PYCARD, AP1S1, ULK4, CENPO, TBC1D2, RAD51C, MMP2, PKIA, PPARG, CDH18, CENPE, TRAF1, CCDC18, PCSK4, MYOD1, CALCB, POP1, LFNG, GSTM1, SMIM5, AANAT, MCM3, BMP6, RILP, LTBP1, ADAMTS4, CCDC88C, GLI1, FGF7, KLHL32, TUBB2B, SNRPA, CCDC158, INPP5K, CACNA1G, NOX4, MCF2L2, RUVBL1, STAC2, ZMAT3, SCUBE2, C4A, PRKCB, SLC39A10, LMOD3, NAP1L1, ADK, PRR16, ULK2, SOX9, BEAN1, NUPR1, IL15, HUNK, CHAF1A, SGO1, WFDC1, CKS2, RAD51, PTGS2, KLF5, REP15, CREB3L2, NECTIN4, SQLE, MYB, ACSF2, CLEC3B, DAB2, MYH2, MAPK8IP1, ADA, CSPG4, TOP2A, SNTB1, RGS17, DDIT4, PAG1, DSG2, FDPS, MCM4, SLC35E4, CCKAR, EEF1A1, C1QTNF2, EREG, YPEL2, AIF1L, TTR, LIPT2, ITIH5, FEN1, MARCKSL1, ZNF782, UBASH3B, ZNF3, TMBIM1, TRAF5, UCHL1, SEMA3B, COX7A2, CCN3, STX1A, PKD1, SLC24A5, DYNLT2B, MYCL, NRAP, CTNNB1, TSTD1, NPM3, KIF24, STRIP2, PVR, LAPTM5, PAPPA, MYH6, TINAGL1, RIMBP2, SUSD2, NETO1, ARHGAP33, ACVR2B, RHNO1, CSRP2, GAA, MDM2, PSAT1, ANP32A, CXCL2, RAP2B, MYRF, GAS2L3, SPCS3, ITGA4, PER1, GFPT2, SMAD2, PCP4L1, EZH2, ABCA3, ADGRD1, KIF15, TSPAN9, CENPT, VCAN, KIF20A, COL17A1, MTUS1, TFAP2A, DCBLD1, RCSD1, ANLN, MAP3K21, PSD, SYNPO, UGCG, SIRT3, TSPAN5, CHRD, INPP4B, CDK5R1, CALHM5, GMPR, HMGB1, CDT1, CEP128, STON2, KIAA1671, MEI1, TTLL7, TNFSF8, ADH5, NT5M, PTGFR, BOC, APOLD1, PDLIM5, HMGA1, CPA5, ARL3, DGKB, JAKMIP2, LIN7A, GATM, NID1, PTX3, SMTNL2, MYL6B, ZWILCH, PC, PCLAF, TMEM196, MINAR1, NEK2, MTMR7, MCM10, REV3L, FZD7, LGALS3BP, GPR75, CHTF18, CBX2, CDCA3, DLGAP1, COL5A3, PLK4, GABRG1, COX17, FGR, TLE2, TMEM132A, SOD2, PROSER2, PPP1R27, IL27RA, SHCBP1, SEMA6A, FITM1, CHD5, SP7, TRIP13, BSN, PTPN14, BDKRB2, NDUFC1, DDAH2, COL8A1, CCDC3, ELOVL5, DLGAP5, LBR, ACSL5, SPAG5, MAF, LRIG1, LY6G6C, SMAD9, SKA1, MACC1, NYAP1, GBP5, TSHZ2, NCALD, LRP1, UBE2S, PARM1, NR4A1, PTPRU, MYBL2, NUDT4, TMEM258, SV2C, NGF, SOX12, BICD1, CNOT12, NIPSNAP1, LRRN3, RGS14, FGFR4, STK33, SNED1, TUBB2A, C8G, SCD, DCBLD2, FANCI, LMOD2, ZFHX2, ARPP21, RFX3, C1QTNF5, COL12A1, SOBP, PTPRR, IKZF2, MPP7, ST8SIA4, ID2, PLEKHA7, SNX24, RRAGD, ACKR4, SMC4, EXOSC9, RPRM, ZNF462, ASB16, ITGAV, CRABP2, LPCAT3, ALG8, HSP90B1, AOC2, PERP, TRIM34, CTC1, ABCA6, VEGFC, EPDR1, GCNT1, HSPB8, SCFD2, SEM1, SMPDL3A, PPP1R13L, TBX15, ADAMTSL4, PHLDB1, ARTN, ITGA7, TTC9, SH2B2, CPT1C, EXTL1, ATP5F1E, SPTB, PEG3, PHACTR1, ARSG, SUB1, PLA2G7, AS3MT, RPL7, KCTD20, DUSP8, MYLK2, PRDX5, LENG9, RAD51AP1, CTNNA3, UAP1L1, TEX14, PCK2, NDFIP2, KLHL31, ISM1, NKAIN3, POLA2, KIFC3, CHEK2, RCN3, SGK1, HMGN1, NACA, HIF1A, GAB2, MATCAP2, IL18R1, EGR1, PMEPA1, H2AC20, FGF10, XDH, MYBPC2, HJV, NDC1, ABCA1, LURAP1L, TNFSF18, IFI35, C4orf54, GASK1B, PRELP, SLC6A17, PTPRN, CAV2, DAZAP1, S100A13, FGF5, PDLIM1, SEMA3C, MYL4, GLIS2, ADCY6, LLGL2, CKAP2L, COXFA4, CEP78, BPGM, GAPDH, ZBTB25, SYPL2, CLMP, WNT10B, AMIGO2, BRPF3, RABGEF1, RYR1, MYL11, ERGIC1, IGFBP6, GNPTAB, GPRC5C, GIPC3, NFATC4, PDE3B, FSD2, IL1R1, TIAM1, GGT5, PLXDC2, ZNF502, TICRR, PLN, SPATA6, HDDC2, CDK3, DNAJB4, VGLL2, IDH2, MYL1, CD36, FILIP1L, CHST6, GNG7, CDK1, MIS18BP1, CCER2, EML5, SELENOP, VWF, CDKN2D, MBP, SUCLG2, ELN, SMAD6, KHDRBS3, ESM1, TBC1D24, GRP, INHBA, DRC9, STEAP2, PSMB6, DNAJC22, PODN, RAPGEF3, PROM1, RNF34, FOXK1, HTR2A, ABHD16B, SLC38A3, PFN1, KNSTRN, MAFF, CEND1, DCUN1D2, NCOR2, KBTBD3, GRID2, SNX33, NDUFA12, LRRC32, RNASE4, STX3, CNNM2, BCO2, KIF14, NIPSNAP3A, MAP1LC3C, TMEM278, LSM3, TM6SF2, DPP7, PPIP5K1, CSRP3, RGL3, IGSF3, CENPP, CTNS, CNTNAP4, KDM6B, B3GNT2, DBF4, HSPB7, HENMT1, ABLIM1, SLC22A23, CCN2, ST8SIA1, NCAPH, RARRES2, MCOLN3, CDCA2, RIMS3, BLVRB, KLF15, BORA, FITM2, CHST1, ASXL3, APBB2, AOC3, THBS2, CHCHD6, EGLN3, TNNT2, ZFPM1, TTYH3, FAR2, SYNGR1, ST6GAL2, RGS4, CHST15, PPM1E, GINS2, SCRN1, AURKA, FGF1, CCDC12, CTSH, DICER1, PAN2, EGFL7, GDF11, SREBF2, TLE1, SACK1D, TMTC2, THAP5, MEGF6, PDE1B, EHHADH, HMMR, APOBEC3H, SLC66A3, ERO1A, PSMB8, INCENP, CENPK, TUBB, SHANK1, ITGA11, CENPF, ADAMTSL2, CEMIP2, KANK1, MYBPH, BRCA1, PAX7, FAIM2, RAB3IL1, MYPN, TXN, NR3C2, RGMB, RAP1GAP2, TNPO2, TSPO, FBN2, RPL17, CGN, RGS9, GATA2, TNNC1, CACNG1, STXBP6, MFSD6, LAMA1, UBE2C, RPL3, ATP2A1, CD247, LPP, TC2N, QRICH2, P2RY1, CYP21A2, COXFA4L2, POFUT3, ADAMTSL1, INHBB, UBE2L6, FBXO44, CTSO, ZBTB18, GNAS, ENTREP1, TNXB, XYLT1, CES2, CA3, NRP1, DHRS12, SH3BGR, P2RX7, VRK1, NNAT, ITGB4, RAD18, CTSK, TMEM40, NID2, PRICKLE2, CALR, ABCA10, PMEL, RASSF4, ZCCHC3, CARD10, RPL35A, TOR2A, CD302, TACC2, MAPK11, MMP11, THBS3, SRSF7, IFIH1, FANCD2, MYH8, DNAH11, SOX8, RNASEH2C, TRIM31, PCDH20, MRC1, PANK1, MAP4K4, FAM20A, RMI2, SMIM8, KCNN2, GPX3, PNRC1, LIPG, CYTIP, UBXN2A, SCN3B, TAGLN2, ADAMTS6, CEP152, PLEKHG4, DPP4, PLA2R1, FOSB, RGS3, EPHX2, INHBE, GABRB3, TGFBR3, NDC80, CYP51A1, ALDH1A1, APELA, UCP2, CCNF, KARS1, MGP, BANK1, KNL1, HYAL3, TUBB6, F5, SLN, HECTD2, NAP1L5, CDC45, EYA1, RNASE13, MTTP, CTDSPL, RHBDL1, NKD1, KLF11, CMC2, SKA3, STIL, COX8A, CDCA7, SVIL, RNF122, ABRACL, TSPAN15, PSTK, H2BC21, SGCG, POLR1F, SLC40A1, ASB5, PCDH18, CTH, MOV10, HRH2, CDC25C, EMP1, ENPP5, C3, CALML4, LDLR, PDIA6, SNRPE, TLR4, CD200, GRIN2C, SEL1L3, DTYMK, JAKMIP3, FAM229A, MDK, SCG5, NFIA, MCM7, LBH, MYH11, CHAF1B, GUCY1A1, DSP, CTXN3, BRIP1, SULT1A1, DDX25, GGT7, MRTFA, TNS1, IL1RAP, LIG1, CCDC69, ABCA2, PLEKHA4, AGO2, MEGF9, MFAP2, ANXA2, NOTCH1, KCTD12, SMURF2, SPINT3, CYRIA, HEXIM2, GINS4, ARHGEF28, H1-2, ADGRL1, RNF168, GANC, CDC42EP1, RPA3, ASB14, PARPBP, MGME1, DPYSL4, DNAJC6, PEG10, CORO6, RPL27A, RPN2, FMOD, EPS8L2, NES, ATP8A1, CTSF, PPL, KCNK12, THRB, XRCC2, DUSP22, PTPRM, CXCL5, FMN1, PPP1R3B, KLF13, CFAP70, MELK, TIMP3, NUAK2, RTKN2, RGS10, CACNA1C, CCDC50, KIF11, ID4, ELAPOR2, SLF2, MMP19, ARSA, BCHE, MET, TENT5B, SMYD1, GABRB2, TP63, LCA5, FRMD4A, BUB1, DUSP28, LOXL4, COL6A6, CENPW, CMYA5, PDE4B, PTPN5, CENPN, RPS6KA1, EPPK1, TNNI2, CLMN, MXD3, RUMY1, PPP1R3A, OBSCN, AFF1, RBM44, SIPA1L1, LMNB2, SLC14A1, CISH, ASF1B, ID3, SMTN, AHCY, ADAMTS14, ELOVL2, PLPP3, CTSV, MARCKS, HSF4, ZFP1, GDNF, JCAD, ATOH8, TAGLN3, WWC1, ELMO1, EPSTI1, FAM107B, SH2D3C, STING1, RELL1, BCL6, E2F7, LGI2, CENPX, HJURP, CNDP2, LRRC49, PCDHAC2, GSDMD, CDKN3, ANKRD2, CHST11, ZNF568, SP140L, AGER, MPPED2, PDIA3, CABLES1, KIF2C, ODAD3, GDAP1, SH3BP1, PRR7, DDX39A, ZNF345, RPGRIP1L, MT2A, MYEF2, TACC3, ABHD5, OTULINL, POLE4, RUNX2, TK1, ACKR3, ADAMTS16, CCNB1, IFIT1, CIP2A, CKB, IL7R, SLC9A9, SLC7A11, MYOZ1, TNN, CBLN4, TNFRSF21, PODNL1, GINS1, SH3RF3, AAAS, ANKRD23, DSN1, ARHGEF3, SHBG, PRDX1, HIPK3, PDGFA, AQP11, TMEM182, DNAJC12, KIF5A, HMGB2, ABHD4, SPC24, KIAA0040, LRRC55, SLC16A1, RAPGEF4, ANKRD44, HAPLN3, FZD5, RHBDF2, ORC1, NEFH, TMEM108, DUSP7, ITPR3, CPT1B, NUF2, DNAI4, ITGB5, C6orf132, TNNC2, TOR1B, TTF2, ST8SIA2, TCF19, DLK2, ACSS2, CCN4, SCN1A, MAP3K11, ITGA6, SPEG, ATP1A2, CEP72, NANOG, ODAD1, MYOZ2, SLC39A8, HIBADH, ST3GAL5, ARL15, NOG, ARHGAP44, MYH7, ST3GAL6, VEGFB, PTPRN2, DDR1, IGF1, FABP7, EGR2, GAS6, SLC12A7, ALDH5A1, SLC16A11, PGAM2, PRKAR1B, CNTNAP1, ACRBP, ANTXR1, HMGA2, E2F2, JMY, NR4A3, CFB, UBE2QL1, TWIST1, CENPU, PSRC1, FDFT1, TNFSF15, ATP5IF1, ABCC6, PDE7B, NCKAP5, GPAT3, FRRS1, MRLN, CATSPER2, PDE5A, KALRN, TUBA8, CXCL3, EFNB3, TXLNB, SAPCD2, SHTN1, ADAP1, CDON, THSD7A, FAM13C, RAPGEF1, ACVRL1, HRC, GFRA3, MND1, LRRC4, RSPO1, MYH3, IGFBP3, CD274, XPO1, DLGAP3, IGFBP7, FBXO32, ZGRF1, PID1, SRSF12, ANGPTL4, LGALS1, PIANP, KIF26B, DOCK3, LYN, RFLNB, NEURL2, CPXM1, XKR8, TRAIP, HSPB3, POLQ, MARVELD1, PCSK6, CADPS, PLD1, CDH6, TMEM160, PKD2, SDK2, TRERF1, STRA6, PITPNM2, ANKRD10, QSOX1, KCNAB2, GMNN, LPCAT1, MSH2, ISLR, IGSF10, IQGAP2, SYT17, CPZ, FER1L6, ZNF853, PCDHGA3, NOS1, ANXA6, MRPS24, SPOCK1, SIX1, AVIL, HRCT1, TENM3, CCSAP, AFAP1L1, ZBTB3, SYNJ2, ZYG11A, SGO2, RUNDC3A, PSD4, HTR1B, MTURN, R3HDML, SMPD1, ARAP3, IPPK, ARAP2, NABP1, CAMK2N2, DNAJC15, PCCB, KCNA6, PAX3, NPNT, MYBPC1, GALNT18, WNT9A, CENPA, REEP4, EEPD1, ARHGDIB, GRK5, DIAPH3, RPS10, PRSS8, APC2, HR, USP53, PCED1B, CYP3A4, LRRC15, OCIAD2, DLX2, KDM7A, PLPP1, TGFB3, ARHGEF39, CHEK1, MEST, PDPN, FOXP4, E2F1, ENO1, CAVIN4, G2E3, CFH, HOPX, SPP1, ADGRG1, INSYN1, FILIP1, PMF1, ETV1, AUH, ACTN2, SELENBP1, SIM2, UBALD2, TNNI1, GPD1L, CSKMT, ERRFI1, VANGL2, CBLN3, LSM6, RNFT2, IRF1, BEST3, IDI1, KCNH7, MFAP5, RRAS2, KIF23, MCM8, TUBA1B, ISL1, PAGR1, CADM4, DKK2, DLL1, FRMPD1, CTNNA2, CPM, FNDC1, FGFR2, KCTD7, RANBP9, TNFSF13, CTSC, TRPA1, CSTB, KCNN1, HNMT, PEX5, BCAT1, SLFN11, DOK6, EXD3, FZD1, PLXNA4, CRLF1, FOXM1, PRNP, MDH2, MEOX1, NME2, MMS22L, MTSS1, RUBCNL, BMAL2, PCOLCE2, ARF3, INCA1, ACAN, CENPS, P3H2, FAM149A, DACT1, CORO2A, MOCOS, KIFC2, AEBP1, BAIAP2L1, HSPA1A, CRH, MAGOHB, MAP3K8, PHTF2, ACTA1, SHISA4, TOP1, DHX58, MGLL, MYO18B, PTMA, KIF21B, SEMA3F, MEGF10, CREB5, KIAA0408, MYF6, PHKG1, PARD3B, RCOR2, HOGA1, EFEMP1, RGS20, PDGFC, ARL6IP1, LRAT, POR, AGL, AGBL5, NASP, IER3, NT5E, KANK4, PTRHD1, RUSC2, DECR1, CLIC5, HNRNPD, IDUA, OSTM1, GLP1R, OGN, RPL37, HNRNPA1, CASZ1, FST, SERTAD4, ANGPT4, CDKL1, BCAM, PPP1R42, HPGD, SLIT3, OIP5, PDIA4, EXO1, EPHB6, SERTM1, TRIM54, THPO, KIF20B, CRTAC1, EYA3, SFRP1, RPS23, HCRTR1, LIMS2, SACK1G, UHRF1, RAD54L, IL10RB, POLE2, ADAMTS17, RRM1, TRIM55, TUBB4B, SEMA5A, C1R, ARHGAP26, N4BP3, PBK, ABLIM3, NEURL1, TRIM47, CCDC88B, OSBPL3, NOTCH2, VWA3B, CAMK2A, PITPNM3, RNF227, HMGCR, TMEM65, MYO1C, WT1, CPE, HMGCS1, ADAMTS9, FKBP11, AHNAK2, BSG, SPARCL1, UNC13D, GPRC5A, KHK, GLCE, MYOZ3, PPP2R2B, SCN7A, CDC6, APOD, TET1, RAD54B, CELA3B, GEN1, LVRN, BCL2L11, GJA5, NDRG1, CD44, ABTB3, SORT1, SHMT2, VGF, PIMREG, PTGS1, ANXA8L1, HES1, FAM110A, DCLK2, NPR3, CERK, CCL2, C1QTNF1, ADM, MCM2, IL17RC, SULT4A1, EIF3F, GJD2, POLR1D, FAM161A, BCL11B, MOB3B, DUSP16, RNF145, MB21D2, TNNT3, HDGF, ATRNL1, RECK, SPSB3, APBB1IP, UQCC5, CKAP2, CORO1A, BUB1B, CFAP90, RNASEH2A, TRIM59, CRACD, LINGO1, FOXO1, CPAP, MDFIC, UPP1, STK17B, LDLRAD4, TMEM98, FGF22, FNIP2, SVOP, NCAPD3, RNPEPL1, S1PR3, KIFC1, GJC1, POLD1, SPDL1, B3GNT8, CACNG4, DSC3, CCSER2, CHL1, ADAM8, FGF2, RARRES1, GHITM, RANGAP1, CCDC34, PNKD, MCUB, CDC20, FADS6, PSTPIP1, ITPRIP, MRPS15, DTX4, WIPF3, STK38, NCAPG2, IQANK1, IL33R, ERBB3, PNPLA1, PER2, DNMT1, TANC2, BAHCC1, FZD9, RAB3A, H2AZ2, RAB15, PDE4DIP, OR51D1, VASN, ANKRD31, AQP4, PRR22, KCNC4, CAPN3, TPX2, PDLIM3, MIS18A, CAND2, LIMCH1, EPB41L2, PCDH1, ATAD2, AUTS2, TMEM132B, MGAT4A, MYO10, ACTB, ADAMTS1, ACAT1, TTK, JPH1, LACC1, PPIF, ASPM, GNAT1, CD9, MKI67, CLYBL, GDAP1L1, OLFML2A, RTP4, HIPK4, ITGBL1, DTNA, SNAI2, LTBP4, SAMD11, STAB1, CDC25B, EMILIN2, SPINK5, MGST3, CIT, ERG, OGG1, CIART, MEDAG, ADGRL3, DEPDC1, PRKAG3, MYF5, ABLIM2, IGFALS, NDUFS4, BRCA2, MYOT, TMEM106A, MLXIPL, FABP3, SORBS1, ARHGAP45, CFAP61, CA2, CDKN1C, CCND2, ABCC9, DUT, LITAF, ARSK, RAB26, FAP, C1S, JAZF1, TROAP, RABGGTB, MST1R, AURKB, CDKN2C, WSCD1, IRX3, PPP1R1B, DDIAS, STMN2, PRKCQ, MSTN, KIAA1549, CPT1A, CLDND1, MASP1, MX1, DHCR24, ZBTB47, ARAP1, PSMB5, FAM180A, CACNA1S, SPSB4, MBOAT1, NPDC1, COLEC12, RNF217, NCAPD2, UBA7, RNF144B, ANO1, DOCK5, GPNMB, GLRB, ARG2, DOK5, LRCH1, FAM43A, CDC25A, GNAL, MT1A, WWTR1, PHGDH, ABRA, CCN1, STC2, PCNA, IRS2, DNA2, SLC25A23, HSD17B14, CDH24, MAN2B1, KIF18A, SPC25, ZNF106, DAPP1, FKBP5, SNAP91, FAM234B, DBNDD2, SV2A, DLX3, SLC1A1, KIFAP3, PAMR1, LONP1, ACSS3, AMIGO1, DEPDC1B, FCGR1A, CD37, ERICH5, CD55, CYP4V2, DDAH1, SLC43A2, ROR1, VAMP1, GRINA, CISD1, ENPP1, TMEM200C, ABTB2, DEPP1, TSPAN11, ITGA2, PAK4, NR1D1, SOX6, MYO5B, ME3, ST6GAL1, KSR1, CASP4, FRMD4B, TNS3, GJB3, POU2F1, OXT, CA4, SERPINH1, ACER2, TDP1, TMEM38A, EYA2, SLC36A1, NT5DC1, CXCL10, KIF18B, PSMC3IP, MAP3K7CL, SLC25A37, CST6, IFI44L, GNG2, LPAR2, HEYL, NPC2, GINM1, SYNPO2L, TMEM59L, WHR1, NEDD9, PGM2L1, GSTM3, CGAS, NOTCH3, IGFBP2, RASL11B, CCDC9B, P4HB, LAYN, FNDC3B, CEP55, GUCY1B1, AMPD1, TRAPPC9, BEND6, ANGPT2, MSMO1, DBF4B, DBP, CHRNA3, RFFL, HHATL, GABRA2, LSM4, STEAP1, PDE3A, OTOG, STMN1, RAB23, MEF2C, SEMA3E, PODXL, CCNA2, SVEP1, TGFBI, PRSS35, RIMS2, NEMP1, DKKL1, CDH10, CKS1B, TNC, IP6K3, AUNIP, ANGPTL2, ZBTB8A, DHCR7, EHBP1, PEAR1, ADD3, SHISAL1, COL16A1, SLC7A5, MDFI, RACGAP1, SOD1, SOCS2, DRC10, EMILIN1, RFX5, DTL, CIDEC, RBFOX1, MYL2, SMOC1, JAM2, NRBP2, SMOC2, MTFR2, HSPB2, TSPAN2, PDK4, LMNB1, PLCD4, SHROOM3, IL6, MYL3, VASH1, ELOVL7, RPS29, IRS1, CHN2, SHISA2, PRC1, LRRCC1, PLEK2, NUDT1, CCBE1, ANKRD28, MYO16, EGR3, SFRP4, NEGR1, RSRC1, MAP3K6, ARID3A, LDB3, TMEM63A, RRM2, MTBP, ABCC3, TLR2, FBXO5, GPR17, IL31RA, TMEM26, LSS, PITX3, ITGA1, FIGNL1, CAMK2B, PIK3R3, CCNB2, TRPM6, ATXN7L1, NTRK2, INSIG1, RASGRF2, FHL2, NCAPG, INPP4A, NEB, CALCRL, KBTBD11, GRAMD2A, MACF1, ADORA1, LYRM7, KCNMA1, POLE, FN1, ARMH4, CENPH, PRKG2, CRB2, CAMK2G, FAM13B, SACK1H, RECQL4, RPLP2, LNP1, ESPL1, CTSB, SYNPR, IQGAP3, CHST9, TNFRSF6B, DEPTOR, HELLS, OAF, TMPO, RPS28, BACE2, PAX8, TNNT1, ANGPTL1, CADM1, PHLDB3, MRGPRF, CTF1, PMP22, SPIB, VNN1, ANPEP, CYYR1, TSPAN13, LDHB, SORD, BIRC5, NRM, CENPL, F3, CCL5, KERA, SAMD15, MCM5, PLK1, FBLIM1, CDH1, ACSL6, SMC2, PCBP3, QTMAN, PLCB1, C2, NDRG4, RPL22L1, RAB40B, PTGES, NTNG2, CENPQ, NUP210L, MARVELD2, KBTBD6, IGFBP5, BMP4, TUBA1C, PGAM1, THEMIS2, KCTD11, QPRT, CLSPN, TRIM63, VAV3, BCKDHB, DKK3, CCDC102B, POC1A, MYO5C, TSPAN33, SFRP5, SYCE2, PLCG2, PRSS23, CCDC167, HYLS1, APOBEC2, STON1, SLC6A16, PYGM, RPL11, DPYSL5, SUSD5, ADCY7, CDCA5, S100A1, WIPF1, FOXE3, C6orf52, PFKFB3, PTCH2, TMEM132D, FZD6, MDH1, DAAM2, PIWIL4, SDF2L1, PM20D1, ZFP36, PLXNA2, YPEL4, CASP8, SC5D, SLMAP, ATP5MC3, ATAD5, FGF18, DAB1, IARS1, MATN2, ESCO2, CRISPLD1, SEMA6B, GALNT7, INTS7, COL18A1, MOGAT1, SLC6A13, TXNDC17, ALDH16A1, TONSL, FAM89A, CECR2, MYBL1, MYOM2, PSMD8, TYMS, KCNH2, SST, POSTN, RDM1, NR4A2, SGPL1, GRAMD1B, DLX1, LGR5, PRKG1, CHCHD10, WDHD1, AMY2B, CASQ2, PPP4C, PHF19, MAPK13, WASF3, ECSCR, FLYWCH1, BLM, ARL4D, CDH11, HLF, DRAM1, APBA1, CYP39A1, COPS9, LAMA5, CKM, INA, SERPINF1, OXTR, ADAMDEC1, SGCD, BCAR3, ABHD15, CCN5, VIM, GRIA1, SLC7A8, AHR, GLIPR2, KCNJ11, E2F8, GRIP1, HIGD1A, KCNK5, PAK6, SNX29, SOX11, TFR2, HNF4G, LRIG3, KCTD8, UROS, ATP5ME, HHAT, NTS, PKHD1, PTTG1, H2AZ1, JPT1, AGTR1, FZD3, ID1, NOD1, RGMA, GRIP2, MNMIP1, LIN9, STK32C, LCP1, AMPD3, ZNF219, REEP1, NUSAP1, SLC22A31, NRCAM, ATP8B4, UQCC2, THBS4, PCDH17, RPL24, FAT3, KIF22, HEY1, SDK1, ATP9A, SF3B5, SERPING1, WDR86, CDCA8, MCCC1, PSPH, GALM, ECT2, SLC44A3, TOMM5, PRR11, PCTP, STK31, TTC9B, NUDT5, NEIL3, TMOD2, BHLHE41, TMEM158, KPNA2, SLC25A42, GPR153, FPGT, SLCO5A1, FAM3C, ACTRT3, LBX1, ZNF618, GRIK2

Column: DataSheet9.XLSX-DMPs-geneName
Caption: Click here for additional data file
Genes (1292): RAB29, ZNF705A, POLD2, EVI2A, PIM1, NEMF, RPP40, DGKZ, EDC3, VGLL2, CMIP, TAF1C, LPGAT1, CDH6, BCCIP, TAF6L, D2HGDH, PGS1, OGFOD3, POLD1, PGAP2, CAND2, WWP2, CEP85L, TCF7L1, STYX, ZNF432, HOXC11, FHAD1, CEP78, MKI67, JRKL, ANAPC2, ZNF800, LIN7B, CTXN3, ARPP21, MICAL2, FAM78A, CHRNB1, WIZ, STEAP2, CARM1, PPFIA1, HBQ1, CGRRF1, TTC19, RASA2, B3GNT5, TNFRSF12A, CDC42BPB, CTDNEP1, SLC6A20, UQCC1, GPR65, CD55, ZNF219, CENPF, SRF, RECQL5, HPS5, ICAM1, ARHGEF1, SPIB, CORO1C, CTSF, SIPA1L3, ODAD1, TRIM41, RBMS2, TMEM168, PNPLA2, ALG10, KIF27, PSIP1, ZDHHC1, TLR10, SEMA4C, SETD2, TAF4, TRIM23, CRLF1, TRIAP1, ASXL2, RTKN2, MYO1D, LAMC1, CDCA7L, SPRED1, DHRS12, MTA3, CKM, ZYX, ZNF24, UBL7, ZNF217, ARHGEF4, DNMT3A, STK40, PTPRK, PPME1, UBE2Q1, NCOA3, PLEKHA6, FLT3LG, NUDT4, MAP3K7, IGFBP2, TMEM132D, BRCA2, NDUFS7, RNPEPL1, HAS3, TCIRG1, MBTPS1, THEMIS, SHARPIN, LRRCC1, ZNF853, ARHGEF28, KANSL3, ALMS1, PROKR2, ARHGAP42, SMPD4, SPATA6, EMC4, CBLN4, SEC22C, MON1A, CLEC3B, AGPAT5, BCL6, PML, CCDC126, LDB3, MMP11, DCAF15, GLT8D2, XPO1, BLM, FAM78B, CELSR3, QRSL1, CNKSR1, SLC16A9, ARHGAP33, RHBDD2, CSDE1, PTPRD, RGMA, CHD6, INHBE, HAGHL, LSP1, DOP1B, MFAP2, RHEB, PPCS, NDOR1, DOP1A, MAPKAPK5, MLXIPL, TRIM59, STK17A, FAABTP, SLC25A34, SMYD5, ACP1, MRPS30, KBTBD6, STXBP2, SIX5, SBF1, NCKAP5, SHKBP1, CDC14B, MINAR1, ADAMTS7, PPP1R9A, ANKRD49, EML3, AMPD3, SGCA, PKD1L3, HIVEP3, NEFH, TRANK1, ITGA7, LNX1, CORO6, TNFRSF21, HGH1, INA, CALCRL, CARHSP1, HP1BP3, N4BP3, ZNF597, ADAMTS4, CD274, CRACR2B, ZNF524, SAMD15, GON7, C8G, LXN, RAE1, CBR3, AP5Z1, RIN1, DOLPP1, MAP10, CSNK1G3, SNTB2, ZNF354A, SORBS1, TRAF3, SLC2A13, APOBEC2, BTBD8, DRC2, PIK3CA, PRELID2, CDK17, PEX16, NADK2, CMTR2, GTF3C4, DPP7, ZFPM1, GALK1, COPS2, ZC2HC1B, SPATA2, MSANTD2, SOX9, MAPK15, TICRR, GLI1, BRI3, IGF2, UTP23, EZR, JADE2, GDF9, EFNB3, ENOPH1, ZNF639, HOXA3, SAP30, ULK1, ZNF75A, SHQ1, ZNF580, TSTD1, TSPAN12, ERCC2, PINK1, ZBTB7B, ALKBH5, FAM234A, RASL11B, QTRT1, PPP1R13B, CHD1, ISG20, ZNF318, NUDT16L1, MORC3, KLHL28, LPIN3, MON2, HLX, MRPS9, SAMD9, RORA, PCDHGC3, MDM2, RRM1, ZFP90, ASXL1, QRICH2, PRR22, NFKB2, KMT2B, NRSN2, INPP5F, PTER, H2AC20, ZNF197, ARRDC3, TAB1, KIF17, BRCA1, MAP1LC3A, BIRC6, ZFP36L1, PATZ1, CEMIP2, PLAA, FLOT2, TMEM177, SLC9A1, PPFIA3, FBXO9, ZNF484, ARHGEF3, TLE5, PP2D1, N4BP2L2, TSSK2, PYGB, E4F1, ZNF189, CATSPERD, HGFAC, RASSF9, TIGD7, ADAMTSL1, NECAB3, EPHA7, IFNAR1, WDR11, TMEM54, VPS33A, ZNF10, YPEL5, AVIL, SLC27A4, KANSL1L, GABPA, APBB1, KATNBL1, EXTL2, IL27, UBE3A, ASB3, RPL30, SPG21, SYVN1, CEP290, SLC35E4, TSN, CTDSPL2, FANCE, TBX3, DNAI7, RPH3AL, CDPF1, AKIRIN1, NR2C2, PHYHD1, DHX16, NFIA, EP300, ZNF84, CARNS1, GSK3A, GABPB1, B4GALT1, RPL22, ICE2, CLUH, LTB, VPS9D1, TSLIG1, SPX, TNRC6A, HMGCR, NELFCD, METTL14, SCARF2, EFNA4, LARP1, DHX30, TMEM150C, NSD2, ADAMTSL3, KLHL17, ADAMTS10, SULT4A1, DENND2C, PPP1R27, PARD6G, IFI6, PCDH20, YIPF5, SKIC2, BBS10, CCN2, CCDC57, CMYA5, IMPG2, PHYKPL, IMPACT, SLF1, MED15, ZBTB37, MAP4K2, PEG10, CRBN, SIPA1L1, GRK5, DACT3, TCF7L2, RAB4B, TLR2, PALLD, FER1L6, PIP5K1A, PNKP, ING5, PADI4, ZNF654, MFSD2A, SPAG5, PTX3, OSBPL7, SLC6A9, MAP9, TMEM120A, RNF157, DENND6B, FXYD5, MYO5B, PSD, HMGN4, UNC13B, CCPG1, SATB2, HAUS3, KIAA0825, E2F6, PCED1A, ATXN7L3, FAT3, PIGN, USP2, SELENOI, MAP3K10, FDXACB1, ARL4A, MAP2K3, TCEA2, JAG2, ZNF350, CCER2, OBI1, IL18R1, MCUR1, AKAP9, GGPS1, MLH3, MKX, IMPDH1, CPEB2, KCNB2, ITGA6, PET100, TEX10, NFKBIZ, GPT, YWHAB, RING1, ZNF202, IRAK2, ZMYM1, SMIM26, KIAA0753, WDR5B, POLR3B, PTPN3, SLC25A22, MGA, UTP18, JAKMIP3, RAB11FIP3, PMS1, ERC2, HRH2, NOL12, HYKK, FADS2, CNST, LRRC14B, SEMA3E, BICRA, PKP2, IGFLR1, ZFP69, HOXB4, TRIB2, SAMTOR, TSHZ1, VPS54, EVL, ZNF200, PLTP, DCHS1, OSCAR, ACAA2, UHRF2, MPPE1, CARS2, HMGCL, MED4, EDRF1, STAC, POGZ, TAF12, CARD9, MYO9A, LTBP4, CCDC89, TMEM17, PPP5C, SMIM20, CA11, ST8SIA2, DNAJB9, ATXN2L, GPR27, YPEL2, RGS10, EYA4, PIK3CB, ARRDC4, TOPORS, RICTOR, ATG16L2, ROGDI, FAAH, PRKD3, GGT1, POLR3G, AUTS2, CPED1, HCRTR1, FBXL6, ERGIC3, PPP1R3A, SLC39A7, ST6GALNAC6, GPBP1, MAST2, CD276, ZNF565, TBC1D24, ZUP1, BCL11B, CAST, RYR3, NCOA2, KLC4, OTOG, SLC16A7, SH3RF3, COL5A3, TRMT44, ERCC6L2, BORCS6, HAUS6, SLC30A5, CACUL1, TSSC4, GFRA3, MSS51, SHC4, NAV2, MYCL, WTIP, IFFO1, ZNF70, RNF111, UNC13D, PIP5K1B, RETREG1, BAZ2A, SLC39A10, LZTS1, CENPC, AGO3, FBXO32, ACVR2A, LATS1, ADAM15, DGKE, RIF1, TTI2, RPAP2, SCAMP4, CENPT, ZNF268, ZC3H6, NOP9, RLF, TGFBR1, MEF2D, ZMIZ2, RHBDD3, KCTD11, SNX13, ZBTB3, CASP4, WAC, DBI, PTGDS, RNASE2, LYRM2, PRX, HOXD10, RPL15, KMT2D, CPAP, TMEM145, HELQ, CDKN1B, SYDE2, CSTF1, ABHD16A, PRPF18, ACAD10, PAX9, ARHGEF10, MNMIP1, YEATS4, CDK20, FAM229A, RGS20, ZMYM5, PTGDR, PRDM2, LRRC20, HELB, GYS1, SNIP1, ST3GAL5, STK33, STRN4, TROAP, ACVR1, RSPH6A, SH2B1, RAB3D, KLF5, POLK, NAT1, SLC41A2, SYNJ1, ERGIC1, NELFB, CENPP, RACGAP1, RPF2, RALGPS2, PKD1, AMDHD2, KCTD6, PTPN2, CSRP1, PSMB8, CCS, SYT12, COMMD6, ANAPC5, UBE2V2, ASCC3, PRKAR2A, RMP64, TESK1, CCDC14, ADGRB2, BLOC1S5, GOLPH3L, FBXO11, PRKG1, MLXIP, TRAF5, UBE2M, TMEM69, ZNF667, ESPNL, NUP205, ZMPSTE24, GMEB2, PAK2, DLGAP3, MPLKIP, CDC42EP5, EXOC1, FEM1B, TUBGCP6, LMTK3, SHANK1, SSC5D, CITED4, ZDHHC18, MTERF1, SORCS3, CHST9, SLITRK5, POLR3A, DUSP19, RSBN1, BICD2, FABP7, RB1, USP25, SPSB2, FAM111B, PPARD, ZKSCAN7, MALSU1, FRMD3, NHSL1, PRTG, LMF1, DBNDD1, DCC, RERE, DCUN1D1, ZNF420, ORC3, RTTN, MED25, SLC35B3, TNFRSF4, ESCO1, CCDC174, DNAJC28, IBTK, UNC93B1, NSMF, GALNS, NUDT12, CDC45, TMEM108, HERC4, ACOX2, WDR59, SMOX, PRMT2, MRPS6, ZNF684, LMO2, MIB2, ERI2, CAP1, ZNF713, SGMS1, NCDN, POLR2J, REEP2, CMTM8, ZBED11, ZFPL1, EIF3B, MUS81, PASK, NOL11, MPDU1, BRD9, AGER, MEF2A, LRR1, PTRHD1, N4BP2, TRIM3, UBOX5, TMUB2, SLC37A3, GRN, KMT2A, INTS9, NUBP1, EGR3, GSTM1, RESF1, VPS33B, BDP1, COMMD9, PARN, TIGD2, GPD1, BMPR1B, TRMT13, ZFP30, NT5C3A, SMAD7, ZNF19, DBN1, BAG6, GHR, IFT25, ZBTB9, MYOZ2, RAB32, GNAQ, RNASE13, SLC35B4, TRIM27, RIT1, BLTP3B, NAA60, DZIP1L, KBTBD3, FAM193B, SST, CCDC186, SLC25A17, RSPH3, ATL1, LACTB, PARP16, CSPP1, SGSM2, ALDH4A1, GNB3, MSANTD3, TBL3, DDX6, MED26, CEP19, CEP20, GSE1, SLC10A5, PPP2R3A, JAM2, FURIN, ETF1, IL23A, PTPRN, ZMYM6, PRDX1, CIT, RBM43, HMGA1, GAS2L2, ANKRD17, CACNA1G, DAAM1, SCN5A, CNNM3, SH3GLB2, ASPM, ADAMTSL4, PHF1, ZNF414, TUT7, RNF122, PLXNB1, PACS1, STOML1, ZNF382, ZFC3H1, SHLD2, PHC2, NAIP, AUNIP, RNF139, NQO2, SLF2, SF3A2, HSDL1, TANK, ABHD4, NT5DC2, ASB16, MBOAT1, DOT1L, PROSER1, MKS1, RUNX1T1, SLC35D1, LMNB1, FBXL5, CARD19, KIF21A, SATB1, ASAP1, ZBTB44, KIF1A, PRR7, ZFTRAF1, PDF, ATP2A1, POLR1E, REX1BD, DNAJC4, QSER1, AMPD2, MRPL19, TRMT10C, DNAJA4, XRCC1, STIL, ZNF606, GPS1, CMTM3, FAM234B, FZD9, AURKC, IQSEC1, HLCS, ZNF177, DYRK1A, MYNN, UAP1L1, FRMPD1, PFAS, LRRC41, ZNF470, WSB2, BRD10, USPL1, PTGFR, ARRDC1, MED13, IQCB1, F3, THAP6, CDRT4, ZNF184, RCE1, MTMR9, ST13, HAUS4, RYK, METTL21A, MKKS, CD36, CGAS, B4GALNT1, ATP6V0A1, MYO10, SAP130, NFE2, KSR1, SUCO, PLD3, ACTN1, NOP58, ANAPC10, SLC25A20, TMEM26, ZNF175, CFAP91, FBRSL1, RHBDL1, PTCH1, PRDM6, HNRNPA1, SMIM13, USP45, BDH1, ZNF354C, GRIN2D, GPS2, RNF7, COX7A1, FOXP4, KPNA3, AP4S1, CRIP1, ZSCAN26, TRABD, MINPP1, SH3TC2, TRIM66, TNFSF18, GPR155, NFKBIA, PDE8A, CPSF1, RETREG3, VRK3, TULP1, MYL3, SLC7A4, GEN1, ADGRE5, CYLD, AK9, ZNF557, ADI1, GRINA, TSC2, NARS2, KLHL9, CCNF, GRID1, ATXN7, JAK2, CCP110, MBNL2, APPL2, OSCP1, SLC60A2, ELP5, KLHL23, ZNF132, ZNF644, FZD3, USP33, LARP4B, TDRP, RPS6KA1, SPG11, ADAMTS6, MMP15, RSKR, LRFN1, FBXL4, KIAA1614, CYYR1, ZNF605, PRELP, KITLG, CCDC171, KLHL24, ABHD6, MAP2K5, GLI3, AASDH, RBM24, COX19, GCNT2, ATOSA, LCA5, RTN4RL2, H2BC3, FBXO8, GALNT7, ALKBH3, NFATC1, CEP295, LARP1B, ACAD9, CDKL1, HAP1, ZNF677, LRIG3, CDC27, NPR2, MLLT6, ZNF770, PEG3, AGBL2, ZDHHC14, PUM2, SRRT, MTA1, TMTC3, ZNF518A, HSPB3, HOMER3, GALC, SLC9B2, SNAPC1, TUT4, ZGPAT, PCSK5, TRIM24, ATAD5, SUPV3L1, ZKSCAN8, ZNF25, THAP12, LRSAM1, SNAPC4, BCL2L12, LSM1, SELENOF, GPD1L, ZBED8, MET, ATAT1, BOC, NCR3LG1, SLC1A1, CLASRP, TNNT1, ZNF248, MED16, PTPRU, DIP2B, ZNF341, CCDC71L, PYGM, GCAT, TCTA, VARS2, NRN1, LTBP3, SNAPC3, ZNF22, PURB, MRPS23, CD151, ANPEP, CUL5, IFNGR1, BICC1, ISCA2, ZNF596, RALGAPA1, ACKR4, REV3L, CYP2U1, APBA3, FUT8, METTL25, RBM4B, DCUN1D2, PFKP, MAPK7, C6orf132, PRDM15, SLC40A1, PPP1R13L, DNM1, PCNX4, SNX19, SCN10A, RAB2B, FOXG1, OSTC, USP7, MMP28, CYB5D1, CRTC3, TMEM190, CAMTA2, CHRNG, PDCD1, NR3C2, CRIPT, GDE1, ADSS2, ZGRF1, ESRRA, USP40, ABHD1, TNS1, UBE2O, GNA11, TK1, NPEPPS, RFX1, ACY1, PPP1R36, ISL2, DIDO1, POLI, STIM2, PPIP5K1, NEMP1, RMI1, EXOC5, LYPD1, ZNF793, SUSD4, EHMT2, MRPL35, AKIRIN2, SCAF8, ARSA, ABCA1, SOX13, COX5B, WT1, PITX3, MIER3, CDC37L1, PDLIM4, RIPOR1, NLGN1, TBPL1, TDRD7, MSLN, FBXO43, HSPB7, GABRB3, ACTN3, RELL1, MTPAP, HEATR5A, P2RX7, SIPA1, FLAD1, SLC25A27, MADD, PCDH9, POGLUT1, STAT3, HECW2, RDH10, OGFRL1, NOTCH3, CDH24, CTU2, ZNF394, TSNARE1, DNAAF2, WDR54, PRSS12, CAPN15, EFS, PTPN23, TSTD3P, ACAP3, APOLD1, RNASEH2B, PRMT7, CRIP2, LCORL, TOP3B, CDCA8, LPAR2, ZNF274, ADAM20, RANBP6, KCNQ4, MST1R, SPPL2B, FAM8A1, LAYN, DCBLD1, ETV6, DGCR8, GGNBP2, THOC7, KCTD17, KLC3, CRYBG3, DCLRE1C, DGCR6L, AGO1, COL18A1, HDHD3, ACCS, MSMO1, GCC2, RFXANK, MXD1, PGAM5, HOXD3, CNOT3, ETAA1, ZNF514, RFC1, PNMA8A, SPECC1L, CASZ1, SPEG, DET1, FZD5, TMC4, SNAP91, FUT1, KNL1, GFRA4, CDC7, CC2D1A, ANKRD46, ARHGDIA, CD164, CHERP, SIRT2, SLC16A12, ARID1B, KCNK1, TASOR, METTL8, CCIN, AKAP13, ZBTB26, LINS1, TGM2, PODXL, POC1B, ATP13A2, BCHE, SUZ12, MIER1, PPP2R5B, B3GALNT1, TRIM46, MOB2, KBTBD11, SKP2
